Paper: PMC8491767
Gene lists read by software from the paper's tables and supplementary files (Rummagene). Names were converted to human gene symbols, whatever the organism studied; row order is not kept.

Column: fcvm-08-732369.nxml--Unnamed_2
Genes (6): SERPINA1, CTLA4, SEMA6A, FCGR3B, PTPN22, PRTN3
